Paper: PMC13643700
Gene lists read by software from the paper's tables and supplementary files (Rummagene). Names were converted to human gene symbols, whatever the organism studied; row order is not kept.

Column: v1.xml-Table_1-Name; v2.xml-Table_1-Name
Genes (30): AKT1, BCL2, CASP3, CXCL8, EGFR, ERBB2, ESR1, ICAM1, IL6, JAK2, KDR, LYN, MAPK1, MAPK14, MAPK3, MAPK8, MMP9, MTOR, PIK3CA, PIK3CB, PIK3CD, PIK3R1, PTGS2, PTK2, PTPN11, RELA, SRC, STAT3, TGFB1, TNF
